Paper: PMC4299490
Source: Rummagene, which extracts columns of genes from supplementary tables. Genes are given as human symbols even where the study used another organism, and not in the table's order.

Column: msb0010-0741-sd12.xlsx-Sheet1-Unnamed_2
Caption: Supplementary Table S3
Genes (466): ACVR2B, CSF1, INSL3, IL10RA, GIPR, LEPR, TNFRSF10C, GMFB, HSPA1B, IL1RAP, IL11, IL33R, FGF1, TNFSF8, IL15, PPY, ADRB2, IFNB1, GABBR1, GUCA2A, BMP4, RAMP1, SCTR, GDNF, LIF, IHH, CCR1, GDF9, GNRH1, NDP, ADM, IGF2R, CR2, RYK, NRP2, ERBB4, PTH2R, TNFRSF1A, LDLR, MET, CD40, POMC, EBI3, HGF, ESR1, SSTR5, NPY, PTCH1, PNOC, OXTR, CSF2RA, TEK, LTBP4, ANGPT2, WNT1, TNFRSF1B, PDGFA, ATP5F1B, LRP5, GHRHR, GDF10, NPFF, CCR8, FZD2, FZD10, NTRK3, DERL1, VEGFC, CCR3, ADRA1A, FGF14, MPL, ITGB5, DPP4, NOTCH2, TNFRSF14, FGF17, INHBB, TGFBR2, HDGF, SORT1, MED13, AVPR2, CHGB, FLT1, IL1B, RAMP3, IL5RA, FZD7, ALK, WNT4, F2R, SSTR3, CCL11, ITPR3, EFEMP2, CXCL10, LRP6, HLA-DQB1, CCL19, ITGB3, PYY, IL21, FIP1L1, TNFRSF25, NPFFR1, CD4, F2RL2, ITGB1, CD27, IFNW1, ITGB2, PMCH, TNFRSF4, CD5L, GFRA1, GFRA4, LEP, KIT, AMFR, NPR3, TRAF2, MC5R, GPI, MDK, IL2RG, LHB, VEGFD, CX3CL1, OR3A2, INHA, BMP1, MED12, THBD, IL7, ITGA9, LOXL2, CMTM8, NPY2R, CSF3R, ADORA2A, SSTR2, IL10RB, KDR, GRP, MSTN, FZD6, GLP1R, BMP15, IL12B, AGRP, CCL22, GFRA3, ANGPTL3, COPA, CALCRL, CCL27, C5AR1, DLL3, CSF3, NMBR, HNF4A, EDNRA, IL19, PTPN18, EDN3, FAS, ITGA5, FGF2, GRIN2C, NISCH, TUBB3, IGF1R, FGFR3, MTNR1B, NGF, UTS2, CCL17, BMP8B, GDF5, PF4V1, ACVR1B, CXCR6, ACVR2A, LIFR, AIMP1, MC1R, APLNR, THRB, WNT3, INSL6, IL22, IFNA5, PLAU, CLCF1, IL12RB2, CD40LG, CRLF2, ITGA2, TTR, CX3CR1, LTBP1, FGFR4, CSF1R, EPHB2, NPY5R, IL21R, CXCL2, IFNA1, IL9, TG, CCR4, IL18, AR, CCR7, MLN, PDGFB, CRHR1, BTC, ADIPOQ, GAST, AVP, EPO, RAMP2, OPRL1, PTPRK, CCL20, CD44, TNFSF12, RYR2, IL24, BCAP31, IL27RA, SDC4, ADIPOR1, ESM1, EREG, RYR1, FGF18, IL18R1, NPR2, CRY1, FSHR, EPOR, GRN, IL10, STRAP, IGF1, PTPRH, CXCR5, VEGFB, GALR2, IL6R, GLP2R, TNFRSF17, IFNA2, SECTM1, TNFRSF11A, EPS15L1, CD74, MLNR, CCL5, RLN2, ADCYAP1R1, NMB, CCR10, ITGAL, HSPA1A, IL13RA1, ACVR1, TNFSF14, SCT, FZD1, PTN, ROBO3, F2RL1, FZD8, IL17RA, FGF9, VIPR1, ADIPOR2, OXT, IL13, TGFBR3, NTF3, INHBC, ARTN, CTF1, NPPC, AMHR2, CXCL1, IFNAR2, GAL, TNF, CCL24, IFNGR1, HMGB1, CCR6, FKBP1A, ERBB2, MARCO, IAPP, EPHA1, BMPR2, BMPR1A, IL4R, HPN, NOTCH3, BRD8, IL2RA, LSR, ACVRL1, EGF, NR3C1, NPY1R, FOLR1, BMP6, TGFBR1, VIPR2, THRA, PLAUR, TRHR, PTH1R, TNFRSF8, TNFSF15, VEGFA, MED17, TNFRSF13B, AVPR1A, BDNF, TNFSF4, TRH, BMP7, TNFSF11, EPHB3, PTPN14, LTB, XCR1, GHSR, IFNGR2, FGFR1, IL18RAP, NCOA3, FLT3, DDR1, CCL21, WNT5A, OSMR, TNFRSF9, LRP1, CXCL3, MED4, IL1R1, IL7R, ZFYVE9, TNFRSF12A, NRG1, LTBR, HLA-B, CXCL5, CCL25, PGR, HLA-DQA1, IL2, IL20RA, WNT2, INSR, THPO, IL11RA, UCN, NRP1, IL5, CRIPTO, IL23A, CCR9, SFRP1, TGFB1, MED24, IL37, DKK1, CD33, CXCR4, IL1A, FASLG, INHBA, IL3RA, NTS, PSPN, VIP, WNT7A, TNFRSF11B, CRHR2, BMPR1B, SPP1, FLT4, JAG1, ACKR1, CSF2RB, NPR1, GRIK5, ANGPT1, CCL23, TGFB3, TNFSF10, TFRC, PTPN12, BMP5, NTSR1, PDGFC, IL6ST, FGF6, TGFB2, MED14, AVPR1B, SSTR1, FGF23, MST1R, FGF3, KRT1, MED16, PTPRZ1, JAG2, NCOR1, HDGFL3, GH1, IL6, GHRH, RRBP1, IL25, CD7, IL26, TNFRSF10B, PTCH2, GRPR, CORT, IL3, HCRT, SLC1A5, FSHB, IL2RB, NAMPT, FGF8, NTRK1, GOSR1, BMP10, FZD5, TNFRSF10D, ITGAV, IL16, HRH4, F2RL3, NTRK2, SEMA3F, MIF, EDNRB, PPBP, PGF, OSM, PRLR, ITGA2B, GDF11, FLT3LG, CXCR1, IL17RC, NOTCH1, HBEGF

Column: msb0010-0741-sd18.xlsx-Sheet1-H
Caption: Supplementary Table S9
Genes (40): ANGPT2, TNF, TNFSF12, BTC, MDK, ANGPTL3, BMP4, IL11, LTA, IL18, NPPC, HMGB1, TGFB1, CSF2, IL16, ANGPT1, NRG1, NGF, IGF1, GDF11, CSF3, OCA2, IL3, VIP, FGF2, BDNF, WNT7A, INHBA, IGF2, FGF1, IL17A, WNT4, BMP2, BMP6, IL12A, VEGFA, TNFSF10, CALCA, SPP1, RBP4

Column: msb0010-0741-sd16.xlsx-Sheet1-Ligand
Caption: Supplementary Table S7
Genes (31): ANGPT2, VIP, IL16, LTA, FGF1, VEGFA, WNT4, BMP4, SPP1, BMP2, WNT7A, TNF, NRG1, IL18, ANGPTL3, CALCA, MDK, IL11, FGF2, NPPC, TNFSF10, GDF11, BDNF, ANGPT1, IL12A, CSF3, NGF, IL17A, CSF2, TNFSF12, BTC

Column: msb0010-0741-sd17.xlsx-Sheet1-Ligand
Caption: Supplementary Table S8
Genes (36): TGFB1, BMP6, IL17A, NRG1, WNT7A, TNFSF12, CALCA, IL11, TNF, IL16, IL18, VEGFA, FGF1, VIP, BMP4, ANGPT2, IGF2, WNT4, ANGPTL3, FGF2, GDF11, BMP2, ANGPT1, RBP4, NPPC, BTC, IL3, TNFSF10, BDNF, IGF1, MDK, LTA, HMGB1, SPP1, IL12A, NGF

Column: msb0010-0741-sd11.xlsx-Sheet1-Ligand_Symbol
Caption: receptor genes of the cell types of interest, based on 933 ligand–receptor interaction pairs (**Supplementary Table S2**)  Supplementary Table S2
Genes (301): GH1, BMP7, INSL6, CCL4, MSTN, OGN, CSH1, FGF14, WNT2, CXCL13, IL9, IL18, CGB5, XCL2, SPP1, AREG, CCK, FGF6, MIF, IL27, DLL4, PRLH, CSF1, CRH, GUCA2A, CCL3, NPY, LTA, GCG, PNOC, GDF5, GMFB, UCN3, HGF, PGF, IL2, BMP6, CXCL11, NMB, PLAU, GRP, TRH, PF4, NPPC, GHRH, IL12A, BMP1, IGF1, FGF9, GNRH1, EPO, WNT7A, CCL8, NPPB, NGF, FGF2, IFNL1, CCL24, PMCH, IFNL2, FGF18, JAG2, IL15, TGFA, OSM, TG, ANGPTL3, TTR, FGF1, INHBA, EBI3, BMP5, FASLG, CCL3L1, IL33, FGF10, IL17B, NRG4, INS, CCL3L3, CLCF1, F2, GRN, CXCL6, VEGFA, TYMP, PRL, BMP8B, IFNG, CCL17, TNFSF9, RABEP1, GDF10, DLL3, LACRT, CXCL10, PPBP, CCL22, NAMPT, TGFB1, TSHB, LHB, UTS2B, CCL13, LTB, BDNF, CSF3, ADIPOQ, TNFSF12, IL6, CD40LG, NRTN, IFNA8, CCN2, CXCL9, TNFSF13B, TSLP, NPFF, PTHLH, CCL25, NRG3, CCL14, INHBC, UCN2, CCL7, GAST, TNFSF4, INHBB, IGF2, IL13, IL3, GAL, NTF4, CTF1, TNFSF11, LRSAM1, SHH, IFNL3, ANGPT1, NPPA, FGF17, FGF5, VEGFB, FGF8, C5, IFNA2, FGF23, IL17F, RLN2, LIF, CD70, CCL2, CCL19, GPI, TGFB2, CGA, IL19, PDGFA, THPO, IAPP, UTS2, SST, SECTM1, IL11, PYY, IL26, NRG1, VEGFC, EGF, HBEGF, LEP, IL5, CX3CL1, HDGFL3, KITLG, WNT4, JAG1, BMP10, HDGF, PTN, GDNF, CSF2, AIMP1, FSHB, AVP, IL17A, INHA, CRIPTO, CXCL8, TGFB3, TNFSF10, WNT1, POMC, RLN3, IL20, XCL1, ADCYAP1, TNFSF15, IHH, IL10, CCL28, AGRP, SCT, CMTM8, BTC, CXCL3, IL1A, PDGFB, KL, TNFSF13, MLN, FGF7, TNFSF18, NDP, CXCL1, WNT3, TNFSF14, EDN3, IFNW1, INSL3, MDK, CCL23, CXCL12, FGF3, ADM, VIP, CALCA, IL37, CCL26, CCL16, NTS, NODAL, OXT, CXCL16, EREG, GIP, FLT3LG, NRG2, IFNB1, TNF, IFNA1, TNFSF8, GDF11, IL25, DKK1, HCRT, VEGFD, WNT7B, CNTF, IL38, APLN, IL16, CCL20, HMGB1, CCL21, CCL5, COPA, AMH, INHBE, ESM1, IL24, CXCL2, UCN, FGF4, CORT, WNT5A, GHRL, NTF3, ANGPT2, PDGFC, BMP4, PPY, RLN1, CXCL5, DLL1, CCL1, IFNA5, CCL11, SCGB3A1, FGF19, MST1, IL1B, GH2, BMP15, PTH, IL23A, ARTN, IL4, IL21, IL7, CHGB, GDF9, CCL15, CCL27, PSPN, GDF6, IL12B, PF4V1, BMP2, IL22, TNFRSF11B

Column: msb0010-0741-sd11.xlsx-Sheet1-Receptor_Symbols
Caption: receptor genes of the cell types of interest, based on 933 ligand–receptor interaction pairs (**Supplementary Table S2**)  Supplementary Table S2
Genes (375): RYK, IL27RA, AMFR, AVPR1A, HPN, LTBR, MCC, HRH4, SSTR4, VIPR1, ITGB5, IL18R1, GHSR, NCOA3, CD44, FZD4, FGFR1, TNFRSF11A, IL36R, CCR4, FZD7, CD7, RXFP2, FLT1, MED13, IFNLR1, HSPA1A, THRB, CD33, VIPR2, EGFR, GCGR, HNF4A, IL21R, OXTR, GALR2, OR3A2, EPOR, IL2RB, NRP1, MC4R, ITGA5, TNFRSF6B, MST1R, PTPN18, IL23R, PTPN12, CX3CR1, ROR1, IL4R, RORB, TGFBR2, LRP2, CCKBR, ACVR1B, TNFRSF10B, EPHB2, IGF1R, TSHR, MRGPRX2, NTRK2, ENG, NPR2, NMBR, MED14, MC5R, RYR2, SLC1A5, GABBR1, TRAF1, CD4, GRIN2B, TNFRSF10A, GALR1, ITGA2, IL9R, SSTR2, RRBP1, FGFR2, RAMP3, NPFFR2, TUBB3, MCHR2, RXFP1, EDNRA, LTBP1, SDC4, IGF2R, TNFRSF18, TNFRSF9, IL5RA, NTSR1, REEP1, HLA-DQA1, ROR2, FKBP1A, LRP6, EPHB3, THBD, MED30, MED17, MED16, TRAF2, SFRP2, IL17RC, GRIN2D, TNFRSF17, NPY1R, ITGA2B, EFEMP2, GLP2R, MED12, TNFRSF13C, IL17RB, PTPRZ1, RXFP4, RXRG, IL7R, IL10RB, BTN1A1, FLT4, CCR5, FZD10, NCOR1, IL20RB, ACVRL1, CCR10, ADRA1A, IFNGR2, ALK, ITGB8, IL18RAP, RAMP2, TNFRSF1B, GLP1R, LIFR, IL17RA, TGFBR1, UTS2R, TNFRSF14, AR, TFRC, KDR, HLA-DQA2, CXCR6, ITGB2, KIT, TEK, ZFYVE9, PHB2, CD40, LDLR, RET, CXCR4, PTPRS, AVPR2, ESR1, PLAUR, LRP5, PDGFRB, DERL1, CALCRL, GUCY2C, CD5L, CSF2RB, FZD8, NOTCH2, F2RL3, DPP4, IL13RA2, PTH1R, FZD6, CSF2RA, CCR6, GRIN2C, CCR2, CR2, PTCH2, OSMR, OR2T6, BRD8, PLXNB2, MLNR, FLT3, C5AR1, ACVR1, ERBB2, CALCR, ACKR1, CCR9, NGFR, IFNAR1, ITGA9, IL22RA1, IFNGR1, AMHR2, ADIPOR2, PTPRH, SSTR5, MED1, IGSF1, STRAP, HLA-DRB3, CRY1, PGR, NPR1, TNFRSF12A, TGFBR3, PRLHR, MC3R, PRLR, APLNR, MPL, FIP1L1, ITPR3, INSR, OPRL1, IL2RG, ACVR2B, GOSR1, HLA-B, IL1RAP, ACVR2A, ESR2, CCKAR, CSF1R, ADCYAP1R1, GFRA1, CRLF1, GFRA2, KRT1, MCHR1, SEMA3F, RYR1, XCR1, SFRP1, HLA-DQB1, GRIK5, IL22RA2, MTNR1B, FGFR3, ROBO3, SSTR1, ADRB2, IL6ST, PTPN5, MET, GPR151, ABL1, CRHR2, NPFFR1, FSHR, SORT1, NPY2R, ITGB3, LOXL2, ATP5F1B, HCRTR1, TNFRSF10D, IFNAR2, IL13RA1, IRS1, CXCR3, ERBB3, CCR3, IL15RA, OR8D2, F2, FZD1, MC1R, THRA, IL12B, FOLR1, TNFRSF8, CSF3R, FGFRL1, BMPR2, NPY5R, VTN, TNFRSF4, GFRA4, CCR7, CRHR1, IL11RA, SSTR3, GHR, F2R, ITGB1, PDGFRA, HSPA1B, LRP1, EPHA1, CD74, GHRHR, AGER, IL12RB1, TNFRSF10C, FZD2, NTRK1, MARCO, LHCGR, PTCH1, CCR1, LEPR, TRHR, GFRA3, THRAP3, FGFR4, FZD5, IL1R2, ERBB4, NRBF2, AVPR1B, TNFRSF13B, NISCH, IL1R1, FZD9, IL6R, SCTR, BMPR1B, IL2RA, GRPR, LSR, PTPN14, NRP2, NPR3, EPS15L1, EDNRB, NR3C1, CRLF2, MED24, LTBP4, NOTCH3, ADIPOR1, F2RL2, IL12RB2, IL10RA, ITGB6, F2RL1, EBI3, ADRA1B, FAS, CXCR5, DDR1, CNTFR, NOTCH1, ITGAV, MC2R, DCC, IL20RA, BCAP31, CXCR2, CCR8, NTRK3, GRIN2A, ACVR1C, TNFRSF11B, BMPR1A, SORCS3, RAMP1, PTH2R, GIPR, HCRTR2, CXCR1, MED4, TNFSF11, TNFRSF25, CD27, TNFRSF1A, IL33R, GNRHR, IL3RA, ITGAL, ADORA2A, PTPRK

Column: msb0010-0741-sd13.xlsx-Sheet1-Unnamed_4
Caption: 1,344 ligand production-binding relationships between 249 ligand nodes and 13 cell nodes was constructed (**Supplementary Table S4**)  Supplementary Table S4
Genes (249): FGF3, NRG1, FGF6, WNT7B, CRIPTO, IHH, INHBB, CCL19, IL21, IL2, ADM, IL16, CORT, VEGFB, GMFB, TNFSF12, TSLP, CCL3, TNFSF13, C5, AIMP1, OSM, CRH, CCL22, POMC, DLL3, CHGB, WNT1, HMGB1, CSF2, BMP6, CCL2, CCL5, PMCH, SPP1, EDN3, IL9, LHB, INSL3, IFNA1, TNFSF4, NDP, CXCL2, BMP10, GRN, ADIPOQ, FGF14, VEGFC, EBI3, CCL15, IL17A, IFNA2, CCL20, TNFSF14, LEP, BTC, MST1, BDNF, MLN, GHRL, IFNA5, TNFSF9, CCL1, TNF, IL25, GPI, DLL1, CXCL3, PF4, TNFRSF11B, WNT5A, TGFB3, CSH1, AVP, IGF2, IGF1, HBEGF, IL7, TNFSF11, TNFSF15, IL22, IL23A, GNRH1, AMH, GDF5, SCT, MIF, WNT3, FLT3LG, NTS, GDF10, AGRP, TTR, VIP, INHA, NTF3, CCL14, RLN2, TGFB2, GH1, DKK1, CSF3, ANGPTL3, CCL25, BMP15, F2, CXCL10, UTS2, IL5, ESM1, IFNB1, PGF, EGF, BMP1, CMTM8, PPY, CCL13, NGF, CNTF, CCL23, IFNG, FASLG, NMB, CD70, CLCF1, XCL2, PF4V1, MSTN, CCL24, NPY, BMP2, THPO, CX3CL1, INS, TRH, SECTM1, BMP7, BMP8B, IL13, ANGPT1, PDGFA, PPBP, CD40LG, IL10, GDF11, GIP, NPPC, PTHLH, CCL11, IL24, IL17F, PLAU, JAG2, XCL1, HCRT, IL33, NPPB, VEGFD, GDNF, NPPA, IL6, WNT4, INSL6, NAMPT, TNFSF13B, CXCL16, CSF1, ADCYAP1, CCL17, IL18, EREG, IL12A, IL11, PTH, KITLG, LTA, LIF, FGF2, CCL21, CCL27, INHBC, MDK, GDF9, JAG1, PDGFB, ANGPT2, TNFSF8, IL19, CGA, GAST, CTF1, GHRH, LTB, PDGFC, GRP, IL3, FGF1, WNT2, TNFSF10, IL1A, HDGF, CXCL12, IL12B, CXCL1, FGF8, CCL4, BMP4, TYMP, IL1B, NODAL, HDGFL3, FGF17, TG, PNOC, CXCL5, EPO, OXT, IL15, PSPN, NPFF, GCG, UCN, SCGB3A1, FGF18, APLN, IL37, TGFB1, IFNW1, GAL, BMP5, FGF23, GUCA2A, CALCA, WNT7A, IAPP, INHBE, IL26, LRSAM1, PYY, RABEP1, CCL16, INHBA, COPA, HGF, FGF9, FSHB, ARTN, PTN, VEGFA

Column: msb0010-0741-sd13.xlsx-Sheet1-Unnamed_5
Caption: 1,344 ligand production-binding relationships between 249 ligand nodes and 13 cell nodes was constructed (**Supplementary Table S4**)  Supplementary Table S4
Genes (318): SFRP1, NPR3, IL17RC, F2RL2, TNFRSF4, HLA-DQA1, PTCH2, RYR2, EPHB2, FZD5, NTRK1, CCR7, FZD2, IL11RA, MC1R, CRHR1, PDGFRA, GRIK5, LDLR, IGF1R, BRD8, GRIN2B, ACVR1B, CCR10, AVPR1B, PTH2R, MCHR2, PTPRK, GRPR, BMPR1B, ROR1, NRP1, TNFRSF9, PTPN18, THRB, F2, IFNAR2, MED4, IL12B, NPY2R, HSPA1A, MPL, CXCR6, NPFFR2, OSMR, INSR, FZD7, DERL1, HPN, IL2RA, MED16, NRBF2, ROR2, KIT, IL7R, NCOR1, NPY5R, RET, EBI3, STRAP, AMHR2, DDR1, GUCY2C, ACVR2A, EFEMP2, PTPN14, KRT1, GFRA1, RAMP3, NMBR, EPHA1, LSR, IL20RB, ADCYAP1R1, NOTCH2, FSHR, CD27, SDC4, NTRK2, RAMP1, CD5L, GHRHR, TNFRSF10B, NISCH, EPS15L1, IL6ST, LHCGR, MLNR, SORCS3, FLT3, TNFRSF1B, RXFP2, LRP2, IL21R, ALK, CD44, GRIN2A, VIPR1, IL18RAP, RAMP2, NGFR, ITGAV, PRLR, MED14, MCHR1, FGFR1, CCR9, ADRA1A, ZFYVE9, AVPR1A, GFRA3, SSTR2, FGFR4, GFRA4, IL17RA, IL10RA, IL23R, THRA, CRHR2, MED12, CR2, TGFBR1, SLC1A5, HCRTR2, CSF2RA, HNF4A, HCRTR1, ACKR1, CCR6, VTN, BMPR1A, CRLF2, CX3CR1, PTPRH, CCR8, KDR, LTBP4, IFNGR1, IL20RA, IL33R, C5AR1, CCR1, ITGB5, NOTCH3, TFRC, LTBP1, CSF3R, FLT1, HSPA1B, ACVRL1, ITGAL, GALR2, BCAP31, TGFBR3, IL18R1, NRP2, IFNAR1, GHSR, IL1R1, FIP1L1, ADORA2A, AGER, IL2RG, NOTCH1, NCOA3, VIPR2, LIFR, TNFRSF1A, PTPN12, TNFRSF25, MST1R, IL2RB, IL4R, GALR1, CXCR4, LRP5, OPRL1, MCC, ESR1, CD4, ADIPOR2, ADIPOR1, THBD, IL3RA, PTPRZ1, FGFR3, LRP6, EPOR, GRIN2C, IL1RAP, ADRA1B, ERBB2, AMFR, IL13RA1, CSF1R, LRP1, FZD8, PGR, ATP5F1B, CCKBR, OR3A2, RYR1, SORT1, TNFRSF11A, SSTR3, MED13, ACVR1C, NPR2, ACVR2B, ITGA2B, CD74, ACVR1, FOLR1, CD40, MTNR1B, CD7, NPR1, F2RL3, TNFRSF14, GIPR, TNFRSF13B, HLA-DRB3, FZD10, EDNRA, IL10RB, LEPR, CD33, TRHR, MARCO, TRAF2, GNRHR, IL27RA, ITGA2, ENG, TNFRSF12A, ABL1, GLP1R, NTSR1, CRY1, IL5RA, TGFBR2, IFNGR2, RRBP1, RXFP1, BMPR2, IL12RB1, NPFFR1, PTCH1, GPR151, CALCRL, MED17, EDNRB, HRH4, F2RL1, OXTR, HLA-B, FZD1, ROBO3, FKBP1A, FAS, TUBB3, IGF2R, TNFSF11, NPY1R, TEK, FZD6, TNFRSF10C, ITGB2, ITGA5, F2R, SSTR5, ITGB1, ITGB3, MED24, TNFRSF10D, SCTR, AVPR2, TNFRSF17, ITPR3, GLP2R, MC5R, IL6R, LOXL2, XCR1, NTRK3, CSF2RB, ERBB4, CXCR5, IL12RB2, PLAUR, GABBR1, TNFRSF11B, SSTR1, CCR4, CXCR1, TNFRSF8, AR, LTBR, RYK, IL9R, CCR3, SEMA3F, FGFR2, NR3C1, ADRB2, APLNR, EPHB3, ITGA9, GOSR1, HLA-DQB1, PTH1R, MET, MC4R, DPP4, EGFR, MRGPRX2, FLT4, UTS2R
